Source: Rummagene, which extracts columns of genes from supplementary tables. Genes are given as human symbols even where the study used another organism, and not in the table's order.

Genes (33): ABL1, ASXL1, ASXL2, ATG2B, ATM, B2M, BCL2, BCL6, BCOR, BCORL1, BIRC3, BRAF, BRINP3, BTK, CALR, CARD11, CASP8, CBL, CCND1, CCND2, CCND3, CCR4, CD28, CD58, CD79B, CDC25C, CDKN1B, CDKN2A, CNOT3, CREBBP, CRLF2, CSF3R, ZNF384
Column: 277_2025_6346_MOESM1_ESM.docx-0-Gene

Genes (33): CSNK1A1, CUX1, CXCR4, DDX3X, DDX41, DIS3, DNM2, DNMT3A, DNMT3B, EED, EGR1, ETNK1, ETV6, EZH2, FAT1, FBXW7, FGFR3, FLT3, GATA1, GATA2, GATA3, GNA13, ID3, IDH1, IDH2, IL7R, IRF4, JAK1, JAK2, JAK3, KDM6A, KIT, TENT5C
Column: 277_2025_6346_MOESM1_ESM.docx-0-Gene_1

Genes (34): KLF2, KMT2A, KMT2D, KRAS, MAP2K1, MAPK1, MAX, MED12, MEF2B, MPL, MYC, MYD88, NF1, NOTCH1, NOTCH2, NPM1, NRAS, NT5C2, PAX5, PDGFRB, PIGA, PLCG1, PLCG2, PPM1D, PRDM1, PRKCB, PRPS1, PTEN, PTPN11, RAD21, RBBP6, RELN, RHOA, RPL10
Column: 277_2025_6346_MOESM1_ESM.docx-0-Gene_2

Genes (34): NOTCH3, NOTCH4, NSD2, PRPF3, RUNX1, SETBP1, SETD2, SF1, SF3B1, SH2B3, SMC1A, SMC3, SPEN, SRP72, SRSF2, STAG2, STAT3, STAT5B, SUZ12, TAL1, TCF3, TERT, TET2, TNFAIP3, TNFRSF14, TP53, TPMT, TRAF3, U2AF1, USP7, WT1, XPO1, ZBTB7A, ZRSR2
Column: 277_2025_6346_MOESM1_ESM.docx-0-Gene_3

Paper: PMC12141361
